Source: Rummagene, which extracts columns of genes from supplementary tables. Genes are given as human symbols even where the study used another organism, and not in the table's order.

Genes (13): EGR3 GNGT2 IFI6 IFIT3 IFIT5 IFITM2 MS4A4A PARP14 RIGI RSAD2 TRIM22 UBE2L6 XAF1
Column: jci-132-139828-s091.xlsx-Sheet1-Unnamed_2; jci-132-139828-s091.xlsx-Sheet1-Unnamed_3
Caption: Supplemental table 5

Genes (13): EGR3 GNGT2 IFI6 IFIT3 IFIT5 IFITM1 MS4A4A PARP14 RIGI RSAD2 TRIM22 UBE2L6 XAF1
Column: jci-132-139828-s092.xlsx-SLE_DEgenes_Refed1NR_Refed1_mon-Unnamed_0; jci-132-139828-s092.xlsx-SLE_DEgenes_Refed1NR_Refed1_mon-Supplemental_Table_6_Overlapping_genes_that_are_downregulated_in_LPS-activated_monocytes_with_NR_administration_in_vivo
Caption: Supplemental table 6

Paper: PMC8884917
